Paper: PMC6191981
Gene lists read by software from the paper's tables and supplementary files (Rummagene). Names were converted to human gene symbols, whatever the organism studied; row order is not kept.

Column: main.nxml--Target_gene
Caption: cDNA, nuclease-free water and 300 nmol/L of each primer. Primer specifications are listed in **Table 1**  Primers used for real-time polymerase chain reactionMyoDmyogeninMPOCD68CD163HGFuPAIGF-IMGFmyostatinTNF-αIL-1βIL-6IL10CCL2CCL3CCL4CCL8CXCL9CXCL10CXCL12GAPDH
Genes (16): MPO, MYOG, CCL4, CD163, IL6, CD68, GAPDH, IL10, CCL3, CCL8, CXCL12, CCL2, IGF1, CXCL10, HGF, CXCL9
